Paper: PMC10789969 (part 2 of 2)
Source: Rummagene, which extracts columns of genes from supplementary tables. Genes are given as human symbols even where the study used another organism, and not in the table's order.

Column: crt-2023-577-Supplementary-Table-S2.pdf-10-FZD3
Genes (21): FZD4, FZD5, FZD6, FZD7, FZD8, FZD9, G6PD, GAB1, GAB2, GCK, GLI1, GLI2, GLI3, GLS, GLS2, GNA11, GNA12, GNA13, GNAI1, GNAI2, GNAI3

Column: crt-2023-577-Supplementary-Table-S2.pdf-10-FGFR3
Genes (21): FGFR4, FLNA, FLNC, FLT1, FLT3, FN1, FOS, FOSL1, FOXL2, FOXO4, FST, FUBP1, FUT8, FZD10, FZD2, FZD3, FZD7, FZD8, FZD9, MRM2, VEGFD

Column: crt-2023-577-Supplementary-Table-S2.pdf-10-JAK2
Genes (21): ERC1, ESR1, ETV6, EZH2, FAT1, FAT4, FHIT, FLT3, FLT4, GAS7, GNAQ, GNAS, GPC3, HEY1, HIP1, HRAS, IDH1, IDH2, IL7R, IRS4, JAK1

Column: crt-2023-577-Supplementary-Table-S2.pdf-10-SMC4
Genes (21): BICRA, BRD7, CCNQ, DOP1A, ELOA, FOSL2, HGF, HNRNPD, KBTBD7, KHDC4, LDB1, MAGED1, MAP3K4, PEX2, PPP3CC, RNF111, SCRN3, UBR5, WBP1, WDR47, ZNF234

Column: crt-2023-577-Supplementary-Table-S2.pdf-10-TES
Genes (21): CACNA1H, CEP128, FHL3, GABRA1, GLRA3, GRK3, GTPBP1, KCNMB2, KRTAP19-1, KRTAP5-5, NALCN, OSBPL6, PANK3, PNOC, STIL, STK16, TBX15, TENM4, TRPC6, VIM, ZNF263

Column: crt-2023-577-Supplementary-Table-S2.pdf-10-SMAD2
Genes (17): ELOC, SMAD4, SMC1A, SMC3, SOS1, SOX17, SOX9, SPOP, SPTA1, SPTAN1, SRSF2, STAG2, STK11, TAF1, TBX3, TCF12, TCF7L2

Column: crt-2023-577-Supplementary-Table-S2.pdf-11-GNAS
Genes (22): GNB1, GNB2, GNB3, GNB4, GNB5, GNG10, GNG11, GNG12, GNG13, GNG2, GNG3, GNG4, GNG5, GNG7, GNG8, GNGT1, GNGT2, GOLPH3, GOLPH3L, GPCPD1, GRB2, GRIA3

Column: crt-2023-577-Supplementary-Table-S2.pdf-11-GADD45B
Genes (22): GADD45G, GAS1, GATA1, GATA2, GATA3, GDF6, GHR, GLI1, GLI3, GNA11, GNAQ, GNAS, GNG12, GNG4, GNG7, GNGT1, GPATCH3, GPC4, GRB2, GRIA3, GRIN1, GRIN2A

Column: crt-2023-577-Supplementary-Table-S2.pdf-11-ELK4
Genes (22): CALR, CARS1, CBFB, CBLB, CDH1, CDK4, CDK6, CHD4, CLTC, CNBP, CTCF, CUX1, CYLD, DAXX, DDB2, DDR2, DDX5, DDX6, DNM2, EBF1, EGFR, ELF4

Column: crt-2023-577-Supplementary-Table-S2.pdf-11-CLGN
Genes (22): ATR, B3GNT5, BIRC6, BMPR2, CCDC120, CCDC38, COL8A2, DYRK1A, GGNBP2, GPR174, HAUS8, KDM3B, LEMD2, PABPC3, RAPGEF6, SIK3, SNRPN, SUZ12, TEX11, UGT2A2, WWC2, YLPM1

Column: crt-2023-577-Supplementary-Table-S2.pdf-11-AHCYL2
Genes (22): CHRD, CNPY1, COL11A1, DCT, FGD6, GABRB1, GNG3, GPC6, HBEGF, PAN3, PGS1, PPT2, RBPJL, RGS7, SAXO2, SEL1L, SH3GLB2, SORCS1, SPACA3, TRIO, UVRAG, ZNF442

Column: crt-2023-577-Supplementary-Table-S2.pdf-11-TGFBR2
Genes (18): NSD2, TGIF1, THRAP3, TLR4, TP53, TRAF3, TSC1, TSC2, TXNIP, U2AF1, UNCX, USP9X, VHL, WT1, XPO1, ZBTB20, ZBTB7B, ZFHX3

Column: crt-2023-577-Supplementary-Table-S2.pdf-12-GSK3B
Genes (21): GSTP1, GZMB, H3-3A, H3-3B, H3-5, H3C1, H3C2, H3C3, H3C4, HBEGF, HDAC1, HDAC2, HES1, HES5, HEY1, HEY2, HEYL, HGF, HHEX, HHIP, HIF1A

Column: crt-2023-577-Supplementary-Table-S2.pdf-12-GRIN2B
Genes (21): GSK3B, GTF2H3, GZMB, H2AX, H3-3A, H3-5, H3C2, HDAC1, HDAC10, HDAC11, HDAC2, HDAC3, HDAC4, HDAC5, HDAC6, HELLS, HES1, HES5, HGF, HHEX, HHIP

Column: crt-2023-577-Supplementary-Table-S2.pdf-12-BRD4
Genes (21): ABI1, ABL1, AFF1, AFF3, AFF4, AKT1, ARNT, ATF1, ATIC, ATRX, BAP1, BCL9, BCOR, BRAF, NF1, NF2, QKI, RB1, RET, VHL, WAS

Column: crt-2023-577-Supplementary-Table-S2.pdf-12-TNIK
Genes (21): ABCA10, ABTB3, APPBP2, BCL9, BCORL1, CACUL1, CCND3, DPY19L4, ERRFI1, IL25, MARCKSL1, MGAT2, MORC4, NEUROD6, P3H3, PAWR, PHF20L1, SPEN, TAF15, UNC13C, WWP1

Column: crt-2023-577-Supplementary-Table-S2.pdf-12-POSTN
Genes (21): AR, BCL2, CEP135, DYNC1LI2, ERAS, ETV1, FBXO22, HS3ST2, HTRA3, LRP12, NICN1, ODF4, PCBP1, PCCA, RSPO2, SAMSN1, SLBP, TECTB, TINAG, TJP2, TXNL1

Column: crt-2023-577-Supplementary-Table-S2.pdf-13-HIST1H3F
Genes (22): H3-4, H3C10, H3C11, H3C12, H3C13, H3C14, H3C15, H3C8, HK1, HK2, HK3, HKDC1, HMGA2, HOXA10, HOXA11, HOXA9, HPGD, HRAS, HSP90AA1, HSP90AB1, HSP90B1, ID2

Column: crt-2023-577-Supplementary-Table-S2.pdf-13-HIST1H3H
Genes (22): HMGA1, HMGA2, HNF1A, HOXA10, HOXA11, HOXA9, HPGD, HRAS, HSP90B1, HSPA1A, HSPA2, HSPA6, HSPB1, IBSP, ID1, ID2, ID4, IDH1, IDH2, IFNA17, IFNA2, IFNA7

Column: crt-2023-577-Supplementary-Table-S2.pdf-13-MPL
Genes (22): ABI1, ALK, APC, ATM, ATR, B2M, BLM, BTK, CBL, CIC, ELL, ERG, EZR, FAS, FES, FUS, IGH, KDR, KIT, LCK, MAX, MET

Column: crt-2023-577-Supplementary-Table-S2.pdf-13-MLF1
Genes (22): API5, ARID5B, ATF7IP, BAZ2B, CEP290, CSMD3, DHX15, ING1, IRF6, JAK1, KBTBD4, MBNL1, NFE2, NOTCH3, OR2T35, RNF217, SEC63, SENP6, TCF4, USP26, ZFY, ZNF222

Column: crt-2023-577-Supplementary-Table-S2.pdf-13-ENOX2
Genes (22): ATPSCKMT, BNC2, DCX, HS3ST6, KIF1B, KIF5A, LPAR1, LY6D, MAP2K7, MGAT4C, PDE10A, PDHA2, PLN, RAB29, RBL2, RNF148, SNTG1, TCF7, TEKTL1, TRIP13, ZKSCAN7, ZNRF2

Column: crt-2023-577-Supplementary-Table-S2.pdf-14-IDH1
Genes (20): IGF1, IGF1R, IGFBP3, IGH, IKBKB, IKBKG, IL1R2, IL2RB, IL3, IL6, ILK, INS, INSRR, ITGA2, ITGA2B, ITGA3, ITGA6, ITGAM, ITGAV, ITGB1

Column: crt-2023-577-Supplementary-Table-S2.pdf-14-IFNG
Genes (21): IGF1, IGF1R, IGFBP3, IKBKB, IKBKG, IL10, IL11, IL11RA, IL12A, IL12B, IL12RB2, IL13, IL13RA2, IL15, IL19, IL1A, IL1B, IL1R1, IL1R2, IL1RAP, IL20RA

Column: crt-2023-577-Supplementary-Table-S2.pdf-14-ABL1
Genes (21): ACKR3, ACSL3, ACVR1, ACVR2A, AFF1, AFF3, AFF4, AKT1, ALK, AMER1, APC, APOBEC3B, AR, ARHGAP26, ARID1A, ARID1B, ARID2, ARNT, ASPSCR1, ASXL1, ATF1

Column: crt-2023-577-Supplementary-Table-S2.pdf-14-TMEM131
Genes (21): ACOT4, BRSK1, C10orf88, CARMIL2, CHD9, HECTD1, IRF2BP2, ITSN1, LMBRD2, MAP4K4, MAZ, MSH2, PPFIA4, RIMS1, SBNO1, SENP8, SHANK1, TACR1, UTY, ZFHX3, ZNF146

Column: crt-2023-577-Supplementary-Table-S2.pdf-14-RIMS1
Genes (21): ATP9B, CNTN6, COMMD4, DAAM1, DHTKD1, EXOC1, GEN1, LHCGR, LRP2, MIB1, MRS2, NELL1, PALM2AKAP2, PRAMEF11, RRAD, STK32B, TRA2B, UBR5, USP25, ZNF528, ZNF91

Column: crt-2023-577-Supplementary-Table-S2.pdf-15-JAG1
Genes (22): JAG2, JAK1, JMJD1C, JMJD7-PLA2G4B, JUN, JUP, KDM6A, KIT, KITLG, KLF3, KLK3, KMT2A, KRAS, LAMA1, LAMA2, LAMA3, LAMA4, LAMA5, LAMB1, LAMB2, LAMB3, LAMB4

Column: crt-2023-577-Supplementary-Table-S2.pdf-15-IL22RA1
Genes (22): CXCL8, IL22RA2, IL23A, IL23R, IL24, IL2RA, IL2RB, IL3, IL3RA, IL5RA, IL6, IL6R, IL7, IL7R, INHBA, INHBB, IRAK2, IRAK3, IRS1, ITGA2, ITGA3, ITGA6

Column: crt-2023-577-Supplementary-Table-S2.pdf-15-ATM
Genes (22): ATP1A1, ATP2B3, ATR, ATRX, AXIN1, AXIN2, B2M, BAP1, BARD1, BCL10, BCL11A, BCL11B, BCL9, BCL9L, BCOR, BCORL1, BIRC3, BLM, BMPR1A, BRAF, BRCA1, BRCA2

Column: crt-2023-577-Supplementary-Table-S2.pdf-15-SCAF8
Genes (22): ARPP21, CCPG1, CMTR2, CTH, CUX1, FSIP2, FXR1, GUSB, IRF2, IVNS1ABP, LARP1, MAP4K3, MARF1, MGAT5, PADI2, SLC4A4, TFAM, TNRC6A, TOP2B, VAMP1, ZMYM2, ZNF225

Column: crt-2023-577-Supplementary-Table-S2.pdf-15-MYO1D
Genes (22): AICDA, ATRNL1, CDH12, CEACAM3, COL3A1, DCN, DLG2, DOK6, EYA4, GJC3, KCNS2, KIF20B, KLF4, KLK2, LELP1, RNF2, RPL39, SDHA, SHPRH, SOCS2, ZFHX4, ZNF471

Column: crt-2023-577-Supplementary-Table-S2.pdf-16-LAMC1
Genes (22): LAMC2, LAMC3, LDB1, LDHA, LEF1, LMO2, LPAR1, LPAR2, LPAR3, LPAR4, LPAR5, LPAR6, LRP5, LRP6, LYL1, LYPLA1, MAF, MAP2K1, MAP2K2, MAPK1, MAPK10, MAPK3

Column: crt-2023-577-Supplementary-Table-S2.pdf-16-ITGA7
Genes (22): ITGA8, ITGA9, ITGB3, ITGB4, ITGB6, ITGB7, ITGB8, JAG1, JAG2, JAK1, JAK2, JAK3, JUN, KAT2B, KDM5C, KDM6A, KIT, KITLG, KLF4, KMT2C, KMT2D, KRAS

Column: crt-2023-577-Supplementary-Table-S2.pdf-16-BRD4
Genes (22): BRIP1, BTK, BUB1B, CACNA1D, CALR, CAMTA1, CANT1, CARD11, CARS1, CASP8, CBFA2T3, CBFB, CBL, CBLB, CCDC6, CCNB1IP1, CCND1, CCND2, CCNE1, CD79A, CD79B, CDC73

Column: crt-2023-577-Supplementary-Table-S2.pdf-16-STIP1
Genes (21): BIN2, BRMS1, CNTLN, DNM1L, FIP1L1, INPP4B, KLRG1, KRTAP19-2, KRTAP9-8, MAP4K5, MMP10, NAA15, PCNX1, PRMT2IP, RASAL2, RC3H2, SF1, SLC35B2, TTK, UBE2T, YBX2

Column: crt-2023-577-Supplementary-Table-S2.pdf-16-KRTAP12-4
Genes (22): BATF3, CD5L, CDC7, COL22A1, ERC2, KIRREL1, LAT2, LINGO2, MCUR1, NUBP2, P2RY8, PDHA1, PPP2CB, PSMA3, PSMC4, PSMD6, PTPRA, PTPRM, RAF1, SETDB1, TPST2, ZNF136

Column: crt-2023-577-Supplementary-Table-S2.pdf-17-MAPK8
Genes (22): MAPK9, MAX, MDM2, MECOM, MEF2C, MEIS1, MEN1, MET, MITF, MLF1, MLH1, MLLT1, MLLT3, MMP1, MMP2, MMP3, MMP9, MPO, MSH2, MSH3, MSH6, MTOR

Column: crt-2023-577-Supplementary-Table-S2.pdf-17-LAMA1
Genes (22): LAMA3, LAMA5, LAMB3, LAMB4, LAMC2, LAMC3, LAT, LEF1, LEFTY1, LEFTY2, LEP, LEPR, LFNG, LIF, LIFR, LIG4, LRP2, LTBP1, MAD2L2, MAML2, MAP2K1, MAP2K2

Column: crt-2023-577-Supplementary-Table-S2.pdf-17-CDH1
Genes (22): CDH11, CDK12, CDK4, CDK6, CDKN1B, CDKN2A, CDKN2C, CEBPA, CHD4, CHEK2, CIC, CIITA, CLIP1, CLTC, CLTCL1, CNBP, CNOT3, COL2A1, CREB3L1, CREB3L2, CREBBP, CRLF2

Column: crt-2023-577-Supplementary-Table-S2.pdf-17-TFDP2
Genes (22): ADAM33, ATRNL1, BRCC3, COL11A1, CXorf58, ELF1, FBXL17, GCC2, LARP7, LRIG3, MEDAG, MKI67, MLH1, NDUFC2, PAFAH1B2, PKD2, RSRC1, SNAPC1, SRSF1, TRIM59, TSPYL2, ZNF608

Column: crt-2023-577-Supplementary-Table-S2.pdf-17-XPR1
Genes (22): ATG16L1, AVL9, CDH10, GGTLC1, HCRTR2, IGSF1, IQCF2, ITFG2, MGAT5, MMP10, NCF1, NTN4, POLR2A, RPIA, SGCG, SOX6, SRP19, TAF1L, TLR9, TMEM38A, TUBA1B, VANGL2

Column: crt-2023-577-Supplementary-Table-S2.pdf-18-MYC
Genes (22): MYCN, NCOA1, NCOA3, NCOA4, NCOR1, NFKB1, NFKB2, NFKBIA, NFKBIZ, NGFR, NKX3-1, NOS2, NOTCH1, NOTCH2, NOTCH3, NOTCH4, NR4A3, NRAS, NTRK1, NTRK3, NUPR1, PAK1

Column: crt-2023-577-Supplementary-Table-S2.pdf-18-MAP2K4
Genes (22): MAP2K6, MAP3K1, MAP3K12, MAP3K13, MAP3K14, MAP3K5, MAP3K8, MAPK1, MAPK10, MAPK12, MAPK3, MAPK8, MAPK8IP1, MAPK8IP2, MAPK9, MAPT, MCM2, MCM4, MCM5, MCM7, MDC1, MDM2

Column: crt-2023-577-Supplementary-Table-S2.pdf-18-CRTC1
Genes (22): CSF3R, CTCF, CTNNB1, CUX1, CXCR4, CYLD, DAXX, DDB2, DDIT3, DDR2, DDX10, DDX3X, DDX5, DDX6, DICER1, DNM2, DNMT3A, DROSHA, EBF1, EGFR, EIF3E, EIF4A2

Column: crt-2023-577-Supplementary-Table-S2.pdf-18-PSCA
Genes (22): AAMP, ABRAXAS1, ARHGEF25, ARID4B, CDKN2C, CEP128, CFHR4, COPG2, ETV3, FEZ2, INTS13, KRT222, LUC7L2, MCRS1, MXRA8, NRXN2, OBSL1, OCIAD2, SENP3, SPAG11A, ST8SIA6, WNT16

Column: crt-2023-577-Supplementary-Table-S2.pdf-18-LACTB
Genes (22): AMPD1, CAST, CLEC4M, CUL3, DPYS, EIF4ENIF1, ENOX1, FAM184A, FOXE3, GLRA2, H2BC18, HK2, IGF2BP1, KCNJ5, KIF23, KIF25, MCM7, PPFIA2, RSRC1, SAMD14, SIPA1L1, TUBB8

Column: crt-2023-577-Supplementary-Table-S2.pdf-19-PAK2
Genes (22): PAK3, PAK4, PAK5, PAK6, PAX3, PAX5, PAX7, PAX8, PBX1, PBX3, PCYT1A, PCYT1B, PDGFA, PDGFB, PDGFC, PDGFD, PDGFRA, PDGFRB, PDHA1, PDHA2, PDHB, PDK1

Column: crt-2023-577-Supplementary-Table-S2.pdf-19-MECOM
Genes (22): AFDN, MED12, MEN1, MET, MFNG, MGMT, MLF1, MLH1, MLLT3, MMP3, MMP7, MMP9, MNAT1, MPL, MPO, MRPS5, MSH2, MSH6, MTMR14, MTOR, MUTYH, MYB

Column: crt-2023-577-Supplementary-Table-S2.pdf-19-ELF4
Genes (22): ELK4, ELL, EML4, EP300, EPAS1, EPS15, ERBB2, ERBB3, ERBB4, ERC1, ERCC2, ERCC3, ERCC4, ERCC5, ERG, ESR1, ETNK1, ETV6, EWSR1, EZH2, EZR, FANCD2

Column: crt-2023-577-Supplementary-Table-S2.pdf-19-RBM46
Genes (22): ACIN1, CCDC18, CLCN5, CR1, CYBRD1, EML5, GNB4, HERC4, KIRREL1, KMT2E, MFRP, MPZ, MYBL1, NFE2L3, NIT1, PAN3, PRDM5, PRKAR1A, SMAD7, TEX26, TNRC18, ZNF768

Column: crt-2023-577-Supplementary-Table-S2.pdf-19-ZNF488
Genes (22): ANAPC1, ANO4, CPS1, CPXM2, DENND3, DPYD, EPHA7, FAT4, GABRR2, GNA13, GPM6A, GPR107, HHIP, LCE2D, MLANA, PTER, RAP1B, RASGRF2, RASGRP3, SPATS2, SYNPO2L, THRA

Column: crt-2023-577-Supplementary-Table-S2.pdf-20-PDPK1
Genes (21): PER2, PFKL, PFKM, PFKP, PGAM1, PGAM2, PGAM4, PGF, PGR, PIAS2, PIK3CA, PIK3CB, PIK3CD, PIK3CG, PIK3R1, PIK3R2, PIK3R3, PIK3R5, PIM1, PIM2, PIP5K1A

Column: crt-2023-577-Supplementary-Table-S2.pdf-20-MYC
Genes (21): MYCN, MYD88, NASP, NBN, NCOR1, NF1, NF2, NFATC1, NFE2L2, NFKB1, NFKBIA, NFKBIZ, NGF, NGFR, NKD1, NODAL, NOG, NOL7, NOS3, NOTCH1, NOTCH2

Column: crt-2023-577-Supplementary-Table-S2.pdf-20-FAS
Genes (21): FAT1, FAT4, FBXO11, FBXW7, FCGR2B, FES, FGFR1, FGFR2, FGFR3, FGFR4, FHIT, FIP1L1, FLT3, FLT4, FOXA1, FOXL2, FUBP1, FUS, GAS7, GATA1, GATA2

Column: crt-2023-577-Supplementary-Table-S2.pdf-20-PRPF38B
Genes (7): EIF3J, FREY1, HEPACAM2, PLCL1, SMURF2, TNPO1, YTHDC1

Column: crt-2023-577-Supplementary-Table-S2.pdf-20-FAM115C
Genes (17): ADGRL2, COL14A1, CPLX3, CSMD1, FNBP1L, GABRA3, HLA-DRA, IKZF5, LNX2, NUFIP1, POLR2C, SCCPDH, SLC9A9, SMAP1, SPATA17, TNRC6A, ZNF146

Column: crt-2023-577-Supplementary-Table-S2.pdf-21-PIP5K1C
Genes (21): PKM, PLA2G4A, PLA2G4B, PLA2G4C, PLA2G4D, PLA2G4E, PLA2G4F, PLAT, PLAU, PLCB1, PLCB2, PLCB3, PLCB4, PLCG1, PLCG2, PLD1, PLD2, PLEKHG5, PLPP1, PLPP2, PLPP3

Column: crt-2023-577-Supplementary-Table-S2.pdf-21-NPM1
Genes (21): NPM2, NR4A1, NR4A3, NRAS, NSD1, NTF3, NTHL1, NTRK1, NTRK2, NUBP1, NUMBL, NUPR1, OSM, PAK3, PAK5, PAX3, PAX5, PAX8, PBRM1, PBX1, PBX3

Column: crt-2023-577-Supplementary-Table-S2.pdf-21-GNA11
Genes (21): GNAQ, GNAS, GPC3, GRIN2A, H3-3A, H3-3B, H3C2, HEY1, HIF1A, HIP1, HNF1A, HNRNPA2B1, HOXA11, HRAS, IDH1, IDH2, IGH, IKBKB, IKZF1, IL6ST, IL7R

Column: crt-2023-577-Supplementary-Table-S2.pdf-22-PPARD
Genes (20): PPARG, PRCC, PRKACA, PRKACB, PRKACG, PRKCA, PRKCB, PRKCG, PROM1, PTCH1, PTCH2, PTCRA, PTEN, PTGER1, PTGER2, PTGER3, PTGER4, PTGS2, PTK2, PTPN11

Column: crt-2023-577-Supplementary-Table-S2.pdf-22-PCNA
Genes (21): PDGFA, PDGFB, PDGFC, PDGFD, PDGFRA, PDGFRB, PGF, PHF6, PIAS1, PIK3CA, PIK3CB, PIK3CD, PIK3CG, PIK3R1, PIK3R2, PIK3R3, PIK3R4, PIK3R5, PIM1, PITX2, PKMYT1

Column: crt-2023-577-Supplementary-Table-S2.pdf-22-JAK1
Genes (21): JAK2, JAK3, KDM5C, KDM6A, KDR, KEAP1, KIT, KLF4, KMT2A, KMT2C, KMT2D, KNL1, KRAS, LATS1, LATS2, LCK, LEF1, LIFR, LMNA, LRP1B, LZTR1

Column: crt-2023-577-Supplementary-Table-S2.pdf-23-RAC2
Genes (21): RAC3, RAD51, RAF1, RALA, RALB, RALBP1, RALGDS, RAP1A, RAP1B, RAPGEF1, RARA, RARB, RASGRP1, RASGRP2, RASGRP3, RASGRP4, RASSF1, RASSF5, RB1, RBX1, REL

Column: crt-2023-577-Supplementary-Table-S2.pdf-23-PLA2G10
Genes (21): PLA2G2A, PLA2G3, PLA2G4A, PLA2G4C, PLA2G4E, PLA2G4F, PLA2G5, PLAT, PLAU, PLCB1, PLCB4, PLCE1, PLCG2, PLD1, PML, POLB, POLD1, POLD4, POLE2, POLR2D, POLR2H

Column: crt-2023-577-Supplementary-Table-S2.pdf-23-MAP2K2
Genes (21): MAP2K4, MAP3K1, MAP3K13, MAPK1, MAX, MED12, MEN1, MET, MLH1, MLLT10, MPL, MSH2, MSH6, MTOR, MYC, MYD88, MYOD1, NAB2, NCOA2, NCOR1, NCOR2

Column: crt-2023-577-Supplementary-Table-S2.pdf-24-RET
Genes (21): RHEB, RHOA, ROCK1, ROCK2, RPS6KA5, RPS6KB1, RPS6KB2, RUNX1, RUNX1T1, RUNX2, RXRA, RXRB, RXRG, SCO2, SHC1, SHC2, SHC3, SHC4, SHH, SIN3A, SIRT3

Column: crt-2023-577-Supplementary-Table-S2.pdf-24-PPARG
Genes (21): PPARGC1A, PPP2CB, PPP2R1A, PPP2R2B, PPP2R2C, PPP3CA, PPP3CB, PPP3CC, PPP3R1, PPP3R2, PRDM1, PRKAA2, PRKACA, PRKACB, PRKACG, PRKAR1B, PRKAR2A, PRKAR2B, PRKCA, PRKCB, PRKCG

Column: crt-2023-577-Supplementary-Table-S2.pdf-24-NF1
Genes (21): NF2, NFE2L2, NFKBIE, NONO, NOTCH1, NOTCH2, NPM1, NRAS, NT5C2, NTRK1, NTRK3, PAFAH1B2, PAX3, PAX5, PAX7, PAX8, PBRM1, PBX1, PDCD1LG2, PDGFRA, PER1

Column: crt-2023-577-Supplementary-Table-S2.pdf-25-SIX1
Genes (20): SIX4, SKP2, SLC16A3, SLC1A5, SLC22A1, SLC22A2, SLC22A3, SLC22A4, SLC22A5, SLC2A1, SLC2A2, SLC44A1, SLC44A2, SLC44A3, SLC44A4, SLC44A5, SLC45A3, SLC5A7, SLC7A5, SMAD1

Column: crt-2023-577-Supplementary-Table-S2.pdf-25-PRKX
Genes (21): PRL, PRLR, PRMT8, PROM1, PRPF38A, PTCH1, PTCRA, PTEN, PTPN11, PTPN5, PTPRR, PTTG2, RAC1, RAC2, RAC3, RAD21, RAD50, RAD51, RAD52, RAF1, RASA4

Column: crt-2023-577-Supplementary-Table-S2.pdf-25-PHOX2B
Genes (21): PICALM, PIK3CA, PIK3CB, PIK3R1, PIM1, PLCG1, PMS2, POLD1, POLE, POT1, POU2AF1, POU5F1, PPARG, PPM1D, PPP2R1A, PPP6C, PRDM1, PRDM16, PREX2, PRKACA, PRKAR1A

Column: crt-2023-577-Supplementary-Table-S2.pdf-26-SMAD3
Genes (21): SMAD4, SMO, SOS1, SOS2, SP1, SPI1, SPINT1, SRC, SRD5A2, SS18, SSX1, SSX2, SSX2B, STAT1, STAT3, STAT5A, STAT5B, STK36, STK4, SUFU, SUPT3H

Column: crt-2023-577-Supplementary-Table-S2.pdf-26-RASGRF1
Genes (21): RASGRF2, RASGRP1, RASGRP2, RB1, RBM45, RBX1, RELA, RELN, RET, RFC3, RFC4, RHOA, RIN1, RNF43, RPA3, RPS27A, RPS6KA5, RPS6KA6, RRAS2, RUNX1, RUNX1T1

Column: crt-2023-577-Supplementary-Table-S2.pdf-26-PTCH1
Genes (21): PTEN, PTK6, PTPN11, PTPN13, PTPRB, PTPRT, QKI, RABEP1, RAC1, RAD21, RAF1, RANBP2, RAP1GDS1, RB1, RBM10, RBM15, RECQL4, RET, RHOA, RHOH, RNF213

Column: crt-2023-577-Supplementary-Table-S2.pdf-27-TCEB1
Genes (21): ELOB, TCF3, TCF7, TCF7L1, TCF7L2, TFE3, TFG, TGFA, TGFB1, TGFB2, TGFB3, TGFBR1, TGFBR2, THBS1, TIGAR, TLX1, TLX3, TMPRSS2, TNFSF11, TP53, TPM3

Column: crt-2023-577-Supplementary-Table-S2.pdf-27-SAP130
Genes (21): SETBP1, SETD2, SF3A3, SF3B1, SFN, SFRP1, SFRP2, SFRP4, SGK2, SHC1, SHC2, SHC3, SHC4, SIN3A, SIRT4, SIX1, SKP1, SKP2, SLC4A1AP, SMAD2, SMAD3

Column: crt-2023-577-Supplementary-Table-S2.pdf-27-ROS1
Genes (21): RPL5, RUNX1T1, SALL4, SDHA, SF3B1, SFPQ, SIX1, SLC34A2, SLC45A3, SMAD2, SMAD3, SMAD4, SPOP, STAG2, SUZ12, TBL1XR1, TCF7L2, TCL1A, TERT, TET1, TET2

Column: crt-2023-577-Supplementary-Table-S2.pdf-28-TRAF1
Genes (21): TRAF2, TRAF3, TRAF4, TRAF5, TRAF6, TSC1, TSC2, TSPAN7, TYMP, UPK3A, UTY, VEGFA, VEGFB, VEGFC, VEGFD, VHL, WAS, WASF1, WASF2, WASF3, WASL

Column: crt-2023-577-Supplementary-Table-S2.pdf-28-SMAD9
Genes (21): SMARCA4, SMARCB1, SMC1A, SMC1B, SMC3, SMO, SOCS1, SOCS2, SOCS3, SOS1, SOS2, SOST, SOX17, SOX9, SP1, SPOP, SPP1, SPRY1, SPRY2, SPRY4, SRSF2

Column: crt-2023-577-Supplementary-Table-S2.pdf-28-TGFBR2
Genes (14): TMPRSS2, TNFAIP3, TP53, TP63, TRAF7, UBR5, USP8, VHL, WAS, WIF1, XPO1, ZBTB16, ZFHX3, ZRSR2

Column: crt-2023-577-Supplementary-Table-S2.pdf-29-WNT1
Genes (21): WNT10A, WNT10B, WNT11, WNT16, WNT2, WNT2B, WNT3, WNT3A, WNT4, WNT5A, WNT5B, WNT6, WNT7A, WNT7B, WNT8A, WNT8B, WNT9A, WNT9B, WT1, XIAP, ZBTB16

Column: crt-2023-577-Supplementary-Table-S2.pdf-29-STAG2
Genes (21): STAT1, STAT3, STAT4, STK11, STMN1, SUV39H2, SYK, TBL1XR1, TCF3, TCF7L1, TCL1B, TET2, TFDP1, TGFB1, TGFB2, TGFB3, TGFBR2, THBS1, THBS4, THEM4, TIAM1

Column: crt-2023-577-Supplementary-Table-S2.pdf-30-TLR2
Genes (22): TLR4, TLX1, TMPRSS2, TMUB2, TNC, TNF, TNFAIP3, TNFRSF10A, TNFRSF10B, TNFRSF10C, TNFRSF10D, TNFSF10, TNN, TNR, TP53, TPO, TRAF7, TRIM39, TSC1, TSHR, TSLP, TSPAN7

Column: crt-2023-577-Supplementary-Table-S2.pdf-31-TTC31
Genes (22): NSD2, NSD3, TTK, U2AF1, UBB, UBE2T, USP39, UTY, VEGFA, VEGFC, VHL, VPS33B, WEE1, WIF1, WNT10A, WNT10B, WNT11, WNT16, WNT2, WNT2B, WNT3, WNT4

Column: crt-2023-577-Supplementary-Table-S2.pdf-32-WNT5A
Genes (16): MAP3K20, WNT5B, WNT6, WNT7A, WNT7B, WT1, XPA, XRCC4, ZBTB16, ZBTB32, ZC3H14, ZIC2, ZKSCAN5, ZNF143, ZNF346, ZNF384
